Paper: PMC9299873
Gene lists read by software from the paper's tables and supplementary files (Rummagene). Names were converted to human gene symbols, whatever the organism studied; row order is not kept.

Column: ADD-117-532-s002.docx-0-Set
Caption: Data S1. Supporting Information  Click here for additional data file
Genes (17): FAU, HTR1E, PSMD1, RPS15, RPS16, RPS17, RPS18, RPS19, RPS20, RPS21, RPS23, RPS25, RPS26, RPS27, RPS28, RPS29, RPS5
